Paper: PMC8891566
Source: Rummagene, which extracts columns of genes from supplementary tables. Genes are given as human symbols even where the study used another organism, and not in the table's order.

Column: Table4.XLSX-Sheet1-Table_S3_Univariate_Cox_regression_identified_11_genes_that_stably_associated_with_overall_survival_in_three_cohorts
Caption: Click here for additional data file
Genes (8): ATOH1, CLK1, EPHB2, ERICH3, HACL1, RETNLB, UQCRC1, VPS25
